Paper: PMC4935983
Gene lists read by software from the paper's tables and supplementary files (Rummagene). Names were converted to human gene symbols, whatever the organism studied; row order is not kept.

Column: v1.xml-Table_2-Function
Genes (13): RUNX2, PTEN, FGFR3, CREB1, STMN1, BCL2, VMP1, TP53, ARID3B, ADAR, SAPCD2, TIMP2, PDK1
